Gene lists read by software from the paper's tables and supplementary files (Rummagene). Names were converted to human gene symbols, whatever the organism studied; row order is not kept.

Genes (679): SLC4A4 YPEL1 STUB1 RHBDL1 PABPC4 RPA1 RACK1 PRKCB SEC24D RBM47 NDUFB7 SH3GL1 TTC3 TNFRSF13C PSPC1 SLC2A1 RNF103 PRKAB2 OLA1 TRIM46 SPICE1 SPECC1 PRKCI QPCT SRXN1 TAOK1 SCML4 RAD51D RHEBL1 SAP30BP TRAF3 PNO1 REX1BD RABEP1 RMDN2 PPT1 POU2AF1 RRAGA RARG USP44 UTP18 RNF149 POLB TNFSF10 S100A8 RPL37A SASH1 SOCS3 TPST1 PPIH RAB33A TPRG1L XPOT PICALM PSMB5 RPS27L PRDM2 TTC9 PTGES2 YIPF4 UQCR10 PPIL1 SMAD1 SLC3A2 SUDS3 RNF38 PMAIP1 SNX29 SLU7 POLRMT SLC39A13 SMPDL3A PRIM2 SPAG5 TMEM214 S100A10 SKIL RNF213 SIPA1L1 PDS5A SPHK1 SIAE RHOQ PSEN2 SEMA6A RALA RPL35A YTHDC2 TAPT1 RPS6 RNGTT PRDM1 PLEKHA1 PPIE PFKM RPLP1 PSMD12 PHGDH RAB4A SPEG SOD2 PTPRC POMP RLIM SOCS1 RWDD3 R3HDM1 PCLAF POP4 SRGN PHYH PTPN6 RGL4 PHTF2 RIOK3 SCAND1 SMC4 MTMR9 RAB6B PREP PITHD1 PSMB7 PPP3CA ZNF786 STOM RGS1 PRC1 RNF10 POGK SLC43A3 RASA3 NEIL1 SMG8 PSD4 SACS SECISBP2L TBKBP1 PRPF8 SCFD1 SQSTM1 TAOK3 PIGS RAB10 PPP1R16B RYR3 SACM1L TIAL1 RPS21 TYK2 SLC25A11 SNAPC2 PELO ROGDI RAC2 SETD6 PPDPF SLC35B2 SCD PLS3 SELENOP RFWD3 SCAF1 PTP4A2 RNF19B YY1 SAMM50 STX4 RRAGD SUSD4 PRKG2 RAB5C SLC39A7 SGCB PRKACB NUSAP1 TMA7 VAMP7 TMEM65 PSME4 RECK RNF31 RDX NELFE YPEL5 RICTOR SH3RF3 RASGRP1 UBE2L3 RPA2 SIK1 PIP4K2B ZMYND10 RNASEH2A ZSCAN29 SCRIB RHBDD2 PTTG1 PSMD11 TRAF1 RBM14 SH2D1B TUBA4A SEMA3A PSMB2 SSBP3 TSPYL1 POLR2E ORAI3 RPL11 SLC15A2 STRN3 SLFN13 PASK PWP1 TIMM23 PTPN14 SLC67A1 PTGS2 PSMB9 RRN3 PTCD1 PCMT1 UNC5CL SRGAP3 SDCBP2 SFXN2 RGL2 RALGPS1 RILPL1 RABEPK TAF15 RHOT1 RTKN2 PRKACA RABGEF1 RNF4 ZFP69B STX12 RHOH RETREG2 TMEM38A PINLYP RABGAP1L POLD2 RLF ZFP37 RPL35 RAP2A NDST1 PPP1R8 SLC44A2 SSBP2 REPIN1 SIRT4 RGS2 RAD1 SPC24 TARDBP SLC15A3 STMN3 WDR76 SNRNP200 SLC1A5 RPS8 PTAFR SLAMF1 RPP30 PUS7L TIGD2 PRKAR1A STARD4 RBMS1 RGS10 PSMG4 SLC7A1 SLC25A53 RRM1 RHBDF2 SCML1 PIK3CD PLK2 ZNF711 SHMT2 RSL1D1 POU2F1 SLC35B1 SHISA2 TTN REV3L TFG WDR91 VPS16 SIPA1L3 RPS18 SYNE1 ZNF80 PRPF38A PTPN13 RNASET2 RAB5B SCRN3 S100A11 RABIF PON2 PMM1 ROBO3 NME1 STX6 PLEKHF2 SMYD5 SIPA1L2 TOR2A TRAF5 RAPGEF6 SPPL2B PDCD4 PTPN22 PTGER2 PAFAH1B2 SNTB2 PRKCD RELL1 POLR2H RPL22 RYR1 PPP2R2A UPP1 ZNF184 RPS15A SLC25A25 SLC24A4 PCYOX1 PUS3 PLAGL1 SOX4 RSRC2 STX10 NDUFAF1 RANBP10 SUPT5H PRIM1 PSMB10 PPP2R5E RUNX3 MRPS17 SGK1 POU2F2 VOPP1 RBM26 QDPR PNMA1 RNASEL PSMC3IP PMVK PRKRIP1 NUDT2 WNT10B RHOA PPIF SUOX SLC16A5 RBMS2 POLD3 PUM2 POLR3B SNN PRMT2 PRMT3 SLC4A8 PARG PNPO RORA PLXDC1 RALGAPB RAN RCL1 RANBP9 ORC2 NOD1 RNF187 RIPOR2 SMCO4 SIRT7 SOX6 RGS3 SLFN12 NT5DC2 PGRMC1 RNF141 RNF125 PIK3C2B VTI1B RPS6KA3 PPP5C PREX1 RANGRF SLCO4A1 ST3GAL1 REV1 SCAP SNX21 RNASEK MRE11 RASSF2 PITPNA TNNC2 STAT2 S100A4 PLAC8 NUDT21 RAB27A VPS9D1 SDHD SLC38A12 PKIB SPATA2L STX11 PPM1L SGSM3 ZNF18 RNFT1 SHQ1 STAMBPL1 RIT1 SFT2D1 QPRT SYDE2 RAB7A PSAT1 PPP1R3F SVIP TUBD1 PHLDA1 RSBN1 PPP1R12B PYGL PGK1 SEC22C PIK3IP1 TMED7 ORC6 POP1 SLC17A5 NRAS PPARGC1B SDR39U1 TLE3 RNF185 SNRK TNFRSF4 SLC22A23 TAF1 RIOK2 TKTL1 SMC2 RBM48 SDR42E1 RSPH3 PTER RCOR3 TBX21 RRAD TSR1 ZSCAN9 RPL38 RPRD1A RTEL1 RAB2A PTPN18 RBM17 RHOBTB2 SEC61B PPP1R21 ZNF287 POLR3GL PIAS3 ZNF142 RXRA RSAD1 THBD PTPRA RPL7 TMEM43 RPS26 PGPEP1 SETD1A SEMA6C UBE2D4 SBK1 RENBP PLXNC1 SIGIRR PARP14 SLC37A2 RPL29 POLDIP2 PRMT5 SARAF PDCD2 PLEKHB2 RPL28 SLC39A6 SIVA1 RPP25 RNASE6 SNX5 TNFRSF10B REPS1 STAT4 PXN PTPRJ ZNF480 ST8SIA6 PLP2 ZNF346 RAD50 RGS16 PSMD9 UHMK1 TSPOAP1 TRIM44 TFCP2L1 RHEB RUBCN SOX30 PHPT1 STRAP SMAD3 PSMB8 SLC14A1 PSTPIP1 SEC11C ZSCAN2 RAB3D RAD23B RAB3GAP1 RORC TSC2 RTCB RPAP3 SPSB3 SLC41A2 PYCARD SIAH1 THNSL1 RUFY1 SAR1A TMEM129 TIMM44 RDM1 SCML2 U2AF1 PYCR2 PDLIM5 S1PR1 PSME2 TRIR PSME1 RPS4X RILPL2 RAP1GDS1 PPP1CC PPP3CC SLCO3A1 PTK7 SATB1 TTC9C ZFP91 PLEC RCN2 PKM RPS5 TRMT5 PPP1CB PLD3 RAB3IP PRPF38B SFXN3 PRF1 RGS19 RARS2 SOWAHC RFX7 SRCAP PTCH1 SMG9 SH3BP5 SLC16A4 RYK RDH13 PDAP1 RP9 PHF7 SLC25A3 RCAN3 SF3B5 REM2 SLX4 TFPT SGF29 PPP1R14B POLK STX18 SELP RBCK1 SAP30 STAT3 NDUFA8 RPL17 RETREG1 PYCR3 RCC1 PSMD14 RFC1 ZNF300 NCKAP1 PLCB3 PRR3 TRAPPC2 PRELID2 PRMT1 ST6GALNAC2 TYMS PECR RNH1 PML SELL POLR1A SLC7A5 RNF19A PPM1F POLE PSMG1 TMCO4 SLC16A10 RALGPS2 RSAD2 RFESD RAB32 SLAMF6 RPP40 RRM2B SAMHD1 TBC1D32 RAP1B ST6GALNAC4 PMEPA1 SFSWAP RSRP1 RGCC TPRN NDUFA6 TSR2 RAP2B PCCB SCNM1 STX1A SH3PXD2A NOL3 SLC7A6 RRAS RAB33B PHF13 ZBTB22 POP7 PGM3 SPSB1 ST8SIA4 TXNIP SIT1 SFMBT2 SNX9 PGAM1 PTGDS RNF5 RPS27 RGS14 SERPINF1 POMT1
Column: BLOODA_ADV-2025-015894-mmc3.xlsx-Gene_Sets-Unnamed_123

Genes (668): SLC12A6 PLEKHJ1 SYNM POU2AF1 PLAGL1 RGS13 POLR2B PREX1 PTPN4 RAD17 SLC16A4 RAB11FIP2 RPAP2 SAMD4B RPE PFN1 RNF114 SLC33A1 POLR1E RFLNB SLC22A23 YWHAG RASGRP1 SGTA SEMA4F ODF2 SPICE1 SERPING1 SLC17A3 RNF130 REEP3 RNF181 RYR3 SKA1 RPS29 S1PR1 TMEM263 PLBD1 SNTB1 RBM10 RAP2B SELENOM PPP1CA RASAL3 PSMB9 SEC61A1 RBBP7 PXN UGCG OST4 SRPRB PKM RAB3IP PARP9 RPL7 NDUFS2 PYCARD SFT2D1 SIAH1 RNASEH2B ZNF225 S100A6 SLC25A33 RPGR SELENOP TXNL4A TDRD7 TSTD2 RNF7 RABGAP1L ST3GAL5 RAB14 PNO1 RHEBL1 RAPSN RCN1 TIPIN RPUSD3 NDUFB3 TBC1D4 YIPF2 PIEZO1 POGZ TMEM67 PER2 RPL27A UBLCP1 POLD3 RGS12 PNRC1 SALL2 STK24 PRPF38A PGK1 PSMB8 SFXN2 SLC8B1 SH3BP2 SRSF6 RABAC1 PRKCE UIMC1 ZNF140 RPS25 PTTG1 RPS3A RNF135 POLR2H SNAPC2 YTHDC2 SETX RRAS2 PRPS2 PSMB10 ZNF34 SIAE SMARCB1 NDUFS7 SIPA1L2 NDUFB6 PRKCQ RNF139 PPARGC1B REEP5 TBC1D25 PIM2 SLC16A5 RBM14 SUB1 PSPC1 SRGAP3 SCP2 SERPINA1 SNX18 RMND5B ZGLP1 PLSCR1 TUBB STARD7 NPRL2 PSMD8 SHPK PIK3R5 SC5D PRIM2 POLR3D SMAD7 SYMPK RBBP4 RTEL1 SRD5A1 REXO1 RIPOR2 PPFIBP1 RHOG PMS1 PPARD TULP3 PM20D2 SORBS3 PRDX4 RPS9 RXRA PSMG2 TAX1BP1 PRPSAP1 SLC20A2 ROCK1 PRDX3 TRO PRAF2 PPP3R1 R3HDM4 RBM8A PLEKHO1 SLC35B4 PTCD1 RABGAP1 S1PR5 SLC39A14 PLGRKT ZNF460 RAB29 RSU1 SLC1A4 PITPNB UBA3 SBF2 UBA7 SLC25A12 ZWINT SERTAD2 RXRB QRSL1 PSMB4 CNOT12 RPS6KA2 RPL39 PRUNE1 TMED9 SELL RAB8B NUSAP1 RPL30 RFESD UTP11 RRN3 NRM RASL11B S100A10 TWSG1 RINT1 STX7 SAG S100PBP UPF1 PSMD4 RBM15 TACC1 RFK PPP1R12B SART3 PLAC8 SEPHS2 RIPK2 RNASEK RAF1 ZNF296 REV3L SMARCC1 ROGDI TBC1D23 NUP62 PLK1 POLR3K RASGRP2 SETD1B PPP2R5E PSEN2 ZNF354C RAB7A RAD23A SMPD1 PDCD11 SNRNP200 RAB31 SMPDL3A SAMHD1 SPATA6 SLC11A2 RAP1GDS1 RUBCN PUS7 RCE1 RPS27 RPL27 SOX4 RHOT1 PDCD2 YWHAZ SEC11C PRKCH TNFRSF4 RANBP9 PACSIN2 SUCLG1 SKA2 SUOX PFKP SPRTN RACGAP1 SCNM1 RORC RAB5A TARBP1 STK17B RHOH MRPL27 RGS10 RNF111 RNF24 RFX7 RFC3 NDUFB9 RNASE2 SIRT6 SLC17A9 RALGPS2 TRAT1 PSTPIP1 TMBIM4 ORC1 STEAP4 RNF19A TBX21 RABGEF1 RAB1A ZBED6 SPATA13 TFDP1 PSMC3IP PPAN PGRMC1 SH3GLB1 RTN4IP1 SLC7A1 SDC4 SORD TOB1 RABL2A RBKS SLF2 SESN1 PDE6D PRKACB TSPAN6 TLE4 ZFR2 RAD51AP1 SRSF12 ZFP82 PDP1 SELENOI RPS14 SLC25A14 RBM25 PDIA4 PRDX2 SEC22C ZNF784 SMTNL1 RMND5A SYNE4 PCLAF PREP SYNE1 POLR2I NOTCH4 RMDN3 RTN3 SENP7 PTEN SRXN1 RUNX3 SORL1 PSMB2 PPP2R5A PTPRJ POP4 RTRAF ZBTB39 PTS SOCS5 POLR1C SWAP70 ROCK2 SEC24A PPHLN1 PPM1D SIK2 SPRYD7 RAB3GAP1 RBMS1 SFSWAP SERPINB9 ST7 SKAP1 RFC4 RAP1A SGO2 PIM1 RNF19B ROPN1L PPP1CC PSMC2 RAB4B SBDS QTRT1 TIMP1 SH2D3C ST14 PSMA2 RIN3 SUFU SIK1 SAMD8 RPS10 PSMD5 TNF PTCH1 POGK TNFRSF1A REV1 RPL36A RPS6KA5 ST8SIA1 RPAIN UBOX5 SLC5A3 PSMB3 NUDT4 TMA7 PRELID3B PSMA1 UBE2S PTOV1 SCAMP3 PRKCA RLF VAT1 PSMB6 PRKCD PNP RRM1 TMEM168 NUTF2 SNX12 PTK2 RIF1 SIL1 MYADM POLD2 PYHIN1 TAF4 RAB33A WDR5B SGMS1 SCN8A RICTOR WDR17 TRAK1 TCEA1 RPRD1A RNF10 PPP1R14B RFTN1 STAT3 SCAMP2 ZBP1 SUCLA2 RPA1 PPIP5K2 REST SUPT3H STX3 PTCD3 ZCCHC4 SLC17A5 SERF2 PPCDC PYCR3 PSPH TSACC ZMAT3 UAP1 PABPC4 PLEKHA3 SRP68 SUPT5H RHOA PRDM1 SLC3A2 SLC43A1 TCEANC2 RYK RAC1 WBP2NL PWP1 REXO2 PIK3R1 SLC7A7 PRF1 RNMT ZNF691 PRKRA PPIB SLC1A2 TMEM11 SMG1 PRMT1 ZNF532 SIRPG SRPRA TBC1D9B PIF1 PTGDR RPS6 RCAN3 SETD1A ST3GAL6 SLAMF6 RFX5 SAR1A PLIN2 SPRY1 RBM42 TOB2 ZNF200 RGS1 RPL29 TAOK1 PTTG1IP TPRN PPIE PLAA SORBS1 TXNIP PTGER4 PHPT1 RTN1 PSMB7 SAP130 TMED1 PVRIG SLC25A24 PPP1R16A PUM3 PTPN22 SENP3 TEX264 UBE2N RWDD3 PTRH2 PSIP1 SLC25A25 POLG2 PRADC1 ST6GALNAC4 RIOK1 UNC119 PINX1 SYNGR1 RAB1B UNC93B1 RUFY1 SLCO3A1 PSRC1 RAPGEF2 PRKCB RALGDS PTGS1 SAPCD2 PLEK PLP2 POLE2 SLC4A1AP SCD RIOX2 SLC35B2 ZYG11B RNASET2 PRC1 RNF216 RNF125 SFT2D2 RACK1 RRP9 RPS3 RPL38 PRKAA1 RHD PML SCMH1 SBK1 RAB3D SNAPC3 RAPGEF6 STAT5A POLA1 SOX13 WHR1 SETD2 RPS19 PPP1R21 PTP4A2 TRAF1 SATB1 SPATS2 RAB4A RPS5 SSBP4 PSAP PSMC3 ZNF79 RAP1GAP2 STK10 TMEM191C RALA PCYT2 PLXNB2 SGO1 TAMM41 RAB37 RAD9A STAB1 SNX1 PRDM2 SPOCK2 TRIM3 PRKDC TGFBR3 TSC1 PAFAH1B3 TRAF6 SOX30 PLSCR3 VCAM1 SLC25A19 PSME2 SRA1 TMA16 STMP1 RETREG3 RB1CC1 RAB8A SLC39A8 RNF138 SLC16A7 RASGRP4 PUM1 RPL37A SDF4 PRKD2 RPL26 SLC15A2 SLC36A1 SCAF8 PHF13 PDAP1 SPARC UBXN6 RASA4 TMEM150A TWF2 SPECC1 SMARCA2 RHOF PARP4 TRIT1 RAPGEF1 ZC2HC1A PHLDA1 NHP2 SNX17 SMOX MSRB1 PAOX RPS6KA4 SERINC5 RAD54L TMEM123 PRRC1 TMEM63A SGK1 PSMG1 UPK3BL1 RPL41 RTP4 RNPEPL1 TIMM22 SLC22A5 PSMC5 RPLP2 PRRC2A SMARCA5 SCLY RASSF2 PRMT5
Column: BLOODA_ADV-2025-015894-mmc3.xlsx-Gene_Sets-Unnamed_124

Genes (665): SLC25A37 RHOQ RETREG1 S100A10 PDIA4 PRMT5 RAB6B S100A8 POP4 RABL6 SRPRA PSEN2 USP36 TTC32 RNF122 SH3GLB2 RSPRY1 TUBG2 RTCA RAB11FIP2 VCAM1 RAPGEF6 PTS PLEKHG3 SETD4 UNC119 RBL1 UBTD1 SCLY PTER TRIM46 RGS10 POLM SERINC1 ZNF101 RSAD2 SORL1 TREML2 NDUFB7 SIRPB2 TMTC4 RAB29 RPS6KA2 RASSF2 PPHLN1 RMC1 STX1A PRKCH RBM18 RPL36 RPS19 POU6F1 PSME1 SLC37A1 SLC24A1 RCBTB1 SNCA SOX4 UGDH STXBP3 RELL2 SAMD12 TBC1D23 TBC1D5 RAP2A NDUFV2 ZC3H15 RAB35 RAD51AP1 RRAGA ZNF7 PPP2R5C NOAZFP SPON1 RPL41 TGDS POLR2H SHMT2 TMEM185B S100A11 SSBP2 RPS11 SYCP2 RMND5A SLC25A29 PSAT1 PPRC1 PTGES3 ODC1 POGK SH2D1B SLC39A8 PRDX2 SOCS2 RPL13A RGS2 RNF125 SH3BGRL2 RETREG3 SIGIRR PRKCB RAB33A PDCD7 TESPA1 RALB ST3GAL5 SYPL1 SMCO4 SMPD4 RPL7L1 THEM6 SETD3 RBM38 STK26 RALGPS2 ZBTB35 PCNA RBM17 RNF175 SASH1 SHF SCAMP1 TMEM184C PLXNB2 POP7 USP38 PKM SIRT3 TFEB RTN4 RPS17 TFAP4 RRAGC SKP2 RPS6KA5 PDK3 TMEM106B RNF213 SERPINB2 RRBP1 TSLIG1 SLC12A7 RPL28 RNPEP STOML2 SUSD3 SERINC3 PRKAG2 VPS16 SKIL PPP4R1 RPA1 RPL4 SLC7A5 TBC1D1 PSMD8 QRSL1 SRXN1 SMARCE1 RREB1 POU2AF1 STAT1 SLA2 TIMM8A SUSD6 SAR1B REEP5 PLEKHA5 RBM4B PLAGL2 RAB5B SUV39H1 PLK1 SFI1 PLXNC1 PLXND1 PRKRA NSD2 STX11 SNX9 SCP2 POLQ RAF1 USF1 PTGS1 RPL3 RAB33B SDHAF4 RAB3D ZFP69B PSTPIP1 ZNF341 SLC39A1 PTX3 PPIA VAT1 TRANK1 RRM2B PTGIR PUM3 PSMG1 ST3GAL2 SNN TBC1D13 SDHC RPS14 SETD1B POLD3 RRAD RCL1 VASH2 SYMPK POLR2J SF3B1 PITPNB SRGAP3 RBBP7 PPP3CB SEMA4D TMEM204 RFWD3 SRPRB POLA1 RASSF4 TFRC RNF114 NDUFC2 SC5D RTF2 RFLNB PPP1R3F SETX RAB9A SLC30A4 SEC63 SACM1L ZFAND5 SLC22A17 SPSB1 REXO2 TPK1 TCF4 SLC38A2 PAGR1 SEC23A PTPRJ SDHD SART1 RIPOR1 PIN4 PTPN6 SF3A3 SLC23A1 SPATA7 SUPT4H1 RPS9 SKAP1 SP4 SELENON RNF25 TBC1D2 RPL31 TMCO6 RPL29 RYBP PTPN14 RAB26 RMND1 PPARGC1B RPL23 TFDP2 SNX19 RANBP1 TMEM176B PDCD2 RANBP9 NOP16 PIM1 WFS1 PSPC1 WDR36 RIPK3 STX6 RWDD2A UQCRQ RAB22A PIP4P2 RBM15B RNF130 SGMS1 SPRED2 RBM28 PHF23 RGL1 SRP68 SLC24A4 MRPL43 RCAN1 SLC41A1 QRICH1 RNF38 RAVER1 PCK2 OIP5 RMDN3 PRSS23 RBM26 PPP1R8 SERPINB9 PTPN13 SAV1 RASA2 PPP1R10 QKI SPATS2L SAMHD1 TMEM115 RAB24 TMEM242 TAMM41 ZNF446 PRICKLE3 SLC25A4 ST8SIA6 SLC16A6 SLC41A2 RASSF5 PSMD13 SEMA5A PLIN2 RPS7 POLR1D RPL8 TAGAP PSMB6 RABAC1 SLCO3A1 PDGFRB TKFC PPIL1 RB1 RAB3IP PMM1 SERPINB1 RING1 TMEM70 ZNF239 SLC26A1 RPH3AL RNASEK SAAL1 RPS6KB1 PLSCR1 PPAT SF1 SLC38A9 SEC24A SCAF8 RAB27A SCPEP1 SCG5 SIRT1 PRADC1 RNF135 ZNF670 RABGGTA POFUT1 PTGER2 PDS5B RAB11A PRDX4 SLIRP PTP4A3 PROK2 SLC25A32 SOS2 PPP1R18 ZDHHC2 PLCXD1 S1PR2 RTN4RL1 SLX4IP RPS27 SCARB2 SIL1 ST14 SH3YL1 TOX2 RPS23 RAB19 RAB1B RAB14 S100A6 SASS6 PYGB SIT1 PUS7 RAB8B SH3BP1 STK39 RBMX SEC61G SLC10A7 ZHX2 SH3BP5 RUFY3 RFNG PSMD12 SEH1L SHMT1 SH3BP2 RARG POMP STK17B TUBA1A RHOU SPIN1 RNASEL ZNF394 SATB1 REM2 POLR2L PTPN4 RASGRP1 PSMD3 SLC2A6 PUM1 SLC2A3 PPP1R14B SERP1 TSHZ1 ZNF200 OSTF1 TRUB2 PFKL TRAM1 SNX2 PRDX5 RPUSD4 RELB RAB43 POLR3GL TMEM187 PRKCSH SCD STK40 STN1 RPLP2 PTEN ZNF222 SREBF1 PTBP1 PPP1R2 PHGDH S1PR1 PAICS MT2A RASD1 THOC5 TLE1 RHOBTB2 RHOB TRAPPC10 TWSG1 PTP4A2 TAF15 NUDT14 VPS11 PWP1 WIPF2 SLC43A3 RCSD1 S100A13 RFX5 RGS3 PSMC5 ULK4 ZC3H13 PLEKHA3 PPIH TSPYL2 SMAD1 ZNF721 SCCPDH SLC25A26 TIPE1 RASSF6 PWWP2A PRKCA PELI1 RGCC PRAF2 RRM2 RPS26 SEL1L RUNX3 TNIP2 TMEM65 RAPGEF2 PPM1L TAS2R14 RNF144B RBBP8 MYO1F SLC29A3 RRN3 SIK1 SNTB1 RUNX1 PKMYT1 ST6GALNAC1 PBXIP1 TMEM8B NUSAP1 SRA1 PECAM1 SLC35E3 SLC22A23 PPCDC S100B TRMT2B SLC16A10 RILPL2 RIOK3 RRP1B RPL34 PRMT3 SLC15A3 RBMXL1 SLC35D2 RETREG2 SESN3 PSMD11 PITPNC1 RNF44 ST3GAL1 TTC17 PPIL3 POLD1 RMI2 RAD50 WNT7A SERAC1 YPEL5 SRSF1 PCLAF RIOX1 UBR5 REPIN1 SMPDL3A TRABD2A TRIM22 USP33 SLAMF7 NIT1 SH3PXD2A POLR2B STOM PIP4K2C VCP SERPINE2 SLC25A28 RLF PPP1R7 PRKAR2B RNASEH2C RNF144A PHTF2 RNF166 SIN3A STAG1 STX3 PRDX3 RNF167 SLC22A5 ZNF514 TTF1 TADA2A WDR24 TBC1D10A SLC30A6 STX2 RPL18 SH3RF3 PSMB5 TANGO2 SDF2 QSOX2 SSTR3 RAD52 PSAP RYK RNF123 NEDD4 SOAT1 SNTB2 RASSF1 PRPF31 RGS16 PRKACB SARNP SAMM50 SLC26A11 STAT3 TAT USP32 PTPN12 SOCS6 SIRPG STK10 RAC2 SUSD1 SCFD1 SLC22A15 ST3GAL6 SPRY1 SLC14A1 RTN3 UBE2J1 SERPINF1 TMEM218 SPAG9 ZNF831 SYNGR2 P2RX5 SIAE RPL32 RABEPK TNFRSF1B SOCS3 PSMB9 TMEM120B UBL7 ZFR2 SLC25A44 THBD PPM1D PNO1 PDCD1 PSMB2 ZMIZ1 SLX4 POLE2 PLEKHM1 SOCS1 SLC35A2 RACK1 PRKAR1A UMAD1 RASA3 SLC5A6 PIGH RPS6KC1 PPIF PPP1R21 SNX1 RIPK4 SMARCC1 RNF2 RNF149 UFM1 RNF13 TARBP1 RHOA PYCARD
Column: BLOODA_ADV-2025-015894-mmc3.xlsx-Gene_Sets-Unnamed_125

Genes (650): PREB RBM5 RPS20 SCAMP2 PRKCQ SIVA1 PDCL3 PJA1 RNF144A RP2 RRAS2 RABIF RAB4B RASSF2 RNF6 RABGGTA SOCS2 ZDBF2 SLC33A1 PSME1 PPAN SOWAHC WASF1 PDXK RIOK1 PTRH1 SLC38A5 SPART SAP30BP PTTG1 PPP2R1B PSMD9 ZNF394 THUMPD3 SATB1 SCNN1A RYK SAP30 SLC7A6 TUB PPM1G RNF130 RTL10 SLC35E2B RBM38 SFXN4 NIT2 TPST2 RPL9 SMC6 RTP4 TCIRG1 SAYSD1 VHL RFLNB RNF139 TBC1D9 RAP2B STAB1 RPS6KA3 RABGAP1 RAP1B UBR7 TMEM209 PARK7 TRPC1 SLC25A19 TRADD SLC2A11 TTYH3 SF3B5 RAB11FIP1 ST3GAL2 TMEM167B ROPN1L RAPGEF2 RACGAP1 PRPF40A RIF1 SLC37A4 RNASEH2A SLC26A2 PRMT6 OS9 ZRSR2 ZNF80 TIGD1 RUNX1 SCFD1 PRIM2 RPRD2 PTGIR ZNF329 S1PR2 PDK3 RBFA TNFRSF18 RBM39 TAGLN USP5 RSRC2 SELL SCAND1 MRPS17 SLC22A23 RBM34 ZNF789 NUP62 PSPC1 SPIDR SP4 SQLE SHISA2 SYNE2 RASSF3 PTPRE RAB23 SCARB1 PLTP RSAD2 PPIA ZNF786 SLC35B3 SFXN2 SNX9 SLC39A4 RRM1 RBM26 SDF2L1 UBFD1 STRN4 RBBP8 SORT1 SYTL3 SOCS1 SNRNP48 PIGM SLC35E4 SLC25A29 RNF141 PSMC3 SMAD3 SLC39A8 RCC1 SOX6 RPP14 TCF7 SMC1A TOR3A RALGPS2 RNASET2 SELENOS RRM2B ZNF638 UTP14A RAB10 SIN3B PDZD11 PLEKHB1 SBF2 SLC35G1 SLC25A53 SMARCD2 PRPF31 PRDM1 STOX1 TOMM20 R3HCC1 SFMBT1 RALGAPA2 STK33 TAP1 RRAD PTK2 RBM43 TNFAIP6 PXN RAP1GDS1 SMAD1 TOGARAM2 ZNF331 POLB SH3BP2 ORC1 SLC16A6 PPP6R1 SCML4 PTPN4 PTPN1 RAB29 PHC2 RECQL4 SH3GL1 PSMD3 ST7 PTPN14 NEDD9 SGPL1 PRPF18 RBL1 RGCC RAD51 TCF7L2 YTHDC1 RABEP2 SEMA4F ZBTB48 SEMA5A RIC1 VTN SRRT S100A4 PPIH RAP1GAP2 SLC35F2 SCAF8 RPL35 RAN SIK1 TRIB2 RGS1 PPIL3 RRP12 RBAK PHIP RAC2 SPRYD4 VPS28 PRKCI PTPN22 S1PR5 RNFT2 ZKSCAN5 TAF8 SLC27A2 SLF1 SESN1 PHTF2 SLC30A9 P2RY14 RAB27B S100A10 STXBP5 RAD51B RPL36 PDIA4 SLC16A5 RNF14 RRP8 RCSD1 TMEM68 SLC25A33 WDFY2 PTTG1IP UBE2K RARA TBC1D23 UQCR10 RBMXL1 POLD3 TUBG2 THBS4 PSMC1 TIPARP RNF167 PITPNC1 TRIB3 SLAMF1 S100A13 TMC4 PPP1R8 PTAR1 RTN4 PSMG1 PPP1CA SCGB3A1 SLC15A2 POLR2A PHF5A PTPN23 SLC38A1 SPAG1 RPA2 SENP7 PRDX6 RAD18 RTF1 RAD23B PPM1D SLC25A24 PTPN12 SLC40A1 SYNGR2 SDHC ZCCHC9 SLC29A2 RGS2 RNF145 RAB14 SYNE1 RING1 PSMD5 TNIP1 SPRED2 RAB5C TUFT1 SNAP29 PLP2 SCP2 SRP68 SETD7 SLC2A3 RPP40 SC5D RERE PSMD8 REL SEC24D RAB32 TMEM243 RPL23 RCBTB2 RPS9 SFPQ SHMT1 RYR1 SPTLC2 TMEM203 PLXND1 PPP1CC USP3 SGTA PTGER4 TRMT5 POLR2L SCG5 PRMT5 PSMA4 PSMA3 NDUFV3 VCAM1 THUMPD1 SERPINB8 TNIP3 PPP1R37 ST3GAL6 PLA2G12A SKIL SLC25A4 RPL8 STIL SNX11 RNF13 PDCD2 RPL38 SULF2 TTC27 RHOQ RUBCN SHISA5 RNF181 RXRA ZNF430 SLC3A2 RNF44 SCMH1 POLR1B ZNF217 STAT4 RANBP1 PTPN6 PSMB9 SYNE4 RNF125 PRKD2 TSSK6 RNF40 SH3BGRL2 RNFT1 OSTF1 ZNF318 TSPYL2 SH2B1 SASH3 SCO1 PPP3CC SERINC3 SLC67A1 PTGR2 PDK1 RSRP1 YY1 RIOX2 SNRPA ZFP28 PSMA5 TMEM129 TLE1 RPL41 POLR2B RPS19 TRIM22 STK17B POGLUT1 RAD23A RPL21 TMEM126B STX2 THBD TBL2 TSC22D1 SIDT1 TMEM263 SNRPD1 TNFRSF25 RPS18 SARAF RAPH1 TAPT1 SLC43A2 RAB31 PKMYT1 SERPINI1 ORMDL2 RIOX1 STK36 SRRD PLK1 NAPSA PRELID1 RGS10 RPSA UQCR11 RCC2 RPS15A SCRIB SLC30A6 SIRT1 PRR11 SIT1 VASH2 SLC43A3 SLC22A5 MTMR1 PKM PMFBP1 SCML2 SDF4 PRDX3 PTPN9 SFI1 SRGN PREP PDS5B SNRNP200 RAB8B POLQ NUDCD1 XBP1 SLC25A34 SNN PDLIM2 RIN1 TBC1D10A THEMIS2 SLFN13 SMIM7 RPS27A RFC1 POLR2H RACK1 STAT6 S1PR4 RAC1 REEP6 RMND5A SEC63 R3HDM1 RALBP1 ZNF460 SDC4 RHOBTB3 TTK SYCE2 PRNP STX16 RETREG1 SSTR3 RORC RPS6KA2 SOD2 RNF157 PPP2R3C TANGO6 PPIL1 PSTPIP2 PRC1 PXK PCYOX1 PAM RAB3GAP1 ZNF276 TXNL4A RPL36A SLC35F5 TAF6L ZNF462 PDS5A PNPT1 USP54 SEC11A RAB34 RBBP7 SIDT2 SAT2 TBC1D14 STAT5A ZMYM2 PRPF38A SCD RTTN RAD51AP1 SLC25A45 SLC25A28 TAGAP SENP8 SEC61A1 RELB PTPRC TKTL1 PSMC5 PRR5L THEMIS ST6GALNAC2 RUNX2 STAP1 SLC10A3 RABGAP1L RAI1 RASGRP2 WWP1 TBP PPP1R14B RWDD2A SLC38A2 ZFR2 UIMC1 SLC7A3 ZSCAN26 TMEM232 PRKAG1 SDHA SERF2 TES SCFD2 PITPNM1 SERPINB9 RAB35 RBPJ STK11IP SESN3 RAP1A RALGDS RNASEH1 POLR3C PYCARD PGAM1 RABL6 RRBP1 SPPL2B PRKACB STX5 PPID SS18L1 PRKCE TRAPPC11 QDPR WDR35 RYBP PLSCR1 RPS7 SLC27A1 TBC1D13 USP6NL TIMP2 SNED1 SIAH1 PSMD13 SDR42E1 SAMHD1 VAC14 PSMC2 PLIN2 PSMG2 PKP4 PPIF RAB20 RPRD1A RCN1 SELENOP S100Z SNX5 PIAS3 RNF38 PSMB6 PRADC1 S100A9 NMT1 RBMS1 RPS6KC1 TIMP1 SIRPB1 RALGAPA1 ZNF324 RPL32 SLC29A1 RHOF PSMB2 TMEM9 PI4K2B PRMT3 POLR3K RTCB PSD3 SIRT7 RRP7A RFC5 RNASE6 SLC25A32 PLEKHM1 THYN1 SGK3 VAMP5 PNISR SWAP70 RBX1 PPT1 RBM6 SIGLEC7 PPCDC PRDX1 RNF169 RHOA SLC23A2 SAMD1 RIPK3 RBCK1 TRIM28 PPL SULT2B1
Column: BLOODA_ADV-2025-015894-mmc3.xlsx-Gene_Sets-Unnamed_126

Genes (660): PTPRC MRPS21 PWP1 VCL PPP1CA SEH1L SESN1 SRP68 RAB37 ST3GAL5 RCN3 ZXDC RANBP9 SESN2 TIPE2 SYCE2 POLR2L RNF139 POLQ ZNF20 SNRPF PSMD8 SKI S1PR1 PPP5C RNF145 RHOQ SEC11A SFT2D2 SAR1B PLK4 PEX13 RNF38 RPP14 SMYD3 SUSD2 NEIL3 RPL34 WDR43 POLDIP2 SLC9A9 SFXN5 RRP1B RPIA PARP14 VMP1 STYK1 SOS2 PRC1 RCC1L PSPC1 POLR3B SPPL2A SYNM SELPLG SLC8B1 YIPF2 SELENOH TAPBP RPS6KB1 RPS19 SLC9A6 SERINC5 RSAD2 SRXN1 PLXDC1 PML RNF157 RPL37 POLG RANBP1 QRSL1 RIN3 TAF2 SLC3A2 SKAP1 SAMD4A SENP5 RARA SERTAD1 S100A4 PPP4C SLC25A36 RAD51D RRAGA SLC43A2 TAGLN2 PTPN11 SEC11C SH3BGR TMBIM1 RPL23 SLC39A10 RAD54B TMEM134 SLC27A4 PLK1 RAB1B ROGDI STAT1 SELP SDF4 PEX19 PBX3 SIGLEC10 RGS2 RASAL3 RGCC RAP1GAP2 RPAP3 SRCAP RPSA RALGDS TRIM44 SLC41A1 PPP3CC PHF21A RTP4 PSMB5 RPS9 RIPOR2 PRPF4 ZNF782 RIOX1 PPP6C PSMC6 SSR3 RTRAF SEC23B SCYL1 TCAF2 SLC4A2 PSMD14 RABGEF1 PSMB10 SLC44A2 SH3KBP1 PRDM1 SLC35F2 RPL30 TMEM80 SAP18 SOCS2 RAB10 RPL36 SGK1 RPP30 SH2D3C SLBP SPINT2 PTGER2 SLFN12 SLC4A10 RLIM UBL5 SCFD2 RBL2 SGTB SLC2A8 TKTL1 S100A6 SLC43A1 RWDD4 VPS72 TMCO1 ZC3H7A PRMT5 MXD4 SLA SSBP4 RBPJ RNF135 SLC25A16 QTRT2 PTPRE STAT5A SIL1 RELB SLC1A5 PAICS RICTOR UBIAD1 SLC30A4 RPS3 PPIL3 SLC35F5 NUCB1 RC3H2 PLP2 RBMS2 SNX2 PLAC8 SLC7A6 RPS29 SIT1 RP2 REL SDHAF3 SLC25A22 SLC17A5 PIGF RYK ZGRF1 TAPT1 RNF167 URM1 RGL2 PGM2 P3H4 POU6F1 TSC22D3 TSC22D1 PLXND1 SLAMF7 TXK PNRC1 SIDT2 SEC24A RPL6 PXK PYHIN1 RPS16 RNF44 RPL14 SPA17 SLC49A3 RENBP TKT RASGRP3 RMDN2 PRPF40A PFKP TGFB3 RPS11 SWAP70 SLC10A3 SNAI3 SSX2IP UBL3 SNAP23 ZNF141 SUN2 SCAF8 SELENON THEMIS2 RAB4A SERPINB1 PSMD13 PSMG1 SIAH2 POFUT2 VCAN SERPINB6 SINHCAF SLAIN2 RASSF4 PTPN20 PRKCI RAP2B TOM1 SSBP3 ZFAND5 SMURF1 TNS2 PTCH1 PRMT1 SLC67A1 REXO4 RFC4 RAP1B PREP TMEM8B S100A11 TMEM106C RREB1 PSMD7 NCAPH PSMB3 RAB14 TCF19 SEC14L1 PEX2 RBM14 SECISBP2L RECQL RASGRP1 RING1 RBM43 SPAG5 STX7 S100PBP SLC47A1 TBC1D22A S1PR2 SPTBN4 PRPSAP1 POU2F1 RNF185 RPS6KA5 RINL PDS5B SLFN12L SF3B4 POLB POLR3K VKORC1 SELENOK RETREG2 SOD2 SCLT1 STIMATE PPP3CA PRDX2 SSBP2 SOAT2 SLC14A1 POC5 TMEM38B ZMAT5 ZNF414 RBM15B OSGEP RHOT2 OXSR1 QPRT PRPF31 RPS8 SF1 TOP2A WDR45B RAI1 SCD SLC19A2 SLC18A2 PRKAG1 PPP2CA RABGGTB SLK PDCD2 NME1 RNF169 STK24 STK39 TBXAS1 WEE1 SKIL WFS1 STMN3 PTP4A3 PMPCA SYNGR1 SLC39A14 REX1BD PTK2 TUG1 SLC25A12 SAAL1 TCF7L2 ZNF44 RAP1A THYN1 RUSC1 RBM4B RABIF RACK1 SLC35E4 PROCR SCRN1 RBM28 TMEM161A RAB3D TATDN2 RPA2 SLC35A4 RCN2 RYR1 PPM1B RALGPS2 SLC22A23 RAVER1 SPRED2 PLEKHO2 PSME4 TRIB1 ZNF81 SLC25A33 TWF1 S100A8 RECK SLC25A29 SNAPC1 ULBP2 RPE TNRC18 STK17B TOMM34 RNH1 ST6GALNAC6 RXRA PYCARD RFWD3 RASA1 TMEM71 TOMM70 RAD51AP1 ZC3H13 TOR1AIP2 SARNP SLC11A2 RNF149 PRNP RAB27B ZNF260 SFXN1 TCN2 THUMPD2 RAD51 PSAT1 SPI1 RBL1 SEC14L2 WRAP73 PTPRA ZNF239 SUGP1 SMAP2 RPF1 PCCB RSAD1 RPS14 PARP9 USP33 PRCP PSME2 SPN PTEN SLC6A8 TUB RERE SP4 ZNF684 SIAH1 PRKCB RCHY1 TCEA3 PLSCR1 TLCD1 RFLNB PRPS2 SULT2B1 SEZ6 SMPD4 SLC25A35 RCCD1 TMEM88 SC5D STAB1 PPAT RNF220 SLC2A6 SPTY2D1 RTL8C TRAF5 PPP1R2 RALBP1 POM121 PERP TAGAP TMED5 SEPHS1 SNRPN TOB1 STOML2 SCARB2 RPP38 PPP1CC PFDN2 RNF122 PSMA6 SLC4A1AP SZT2 TIAM2 RNF11 PKM PLEKHA1 TMX1 SLC46A1 SLC6A6 RPS7 RSU1 SDR39U1 TRAPPC11 SLC25A25 SUB1 SS18L1 TMEM138 PTDSS1 PURA RBKS RAB34 SORT1 TECPR1 REV3L RPL35A SH2B3 SATB1 RRP9 SAT1 TARBP2 ZNF830 STK16 RIC3 RPL26 RHOF RNF26 PTRH2 SLC2A3 NUP85 SACM1L QTRT1 RBM41 SRRM1 PUS3 SAMD8 RPS27L TXNRD3 PRPF38A PADI2 TSPAN4 SMAD5 TCF3 ZNF516 SLAMF1 TIRAP PPP1R8 TUBG2 RCAN3 PRDX1 PLBD2 PREX1 RIOX2 PNP SLC18B1 SYNJ1 PLAGL2 ZNF383 SERPINI1 ST3GAL6 PI4KB PDIA4 RSPRY1 PSIP1 RHOU SQLE PPP1R10 SLC5A2 RAP1GDS1 SAV1 PSMA8 SEC23A SMPD1 PSMD11 SLC27A3 PRDX3 ZBTB20 RPL27 TGIF1 SIPA1 SSRP1 RNF141 XRCC6 RRAD RSRP1 TRIB3 POLR2H RAN RABAC1 VAMP2 TESK1 POMP PLN TADA3 RBBP8 RAB24 TM2D3 PXMP2 SOWAHC STK40 SELENOS PSMB9 SNN SEC31A ZNF45 TRIM24 TBL1XR1 RGS10 NRGN RAB4B SCML2 SAMHD1 RCSD1 TENM1 PPP1R7 UMAD1 RAD17 SDHC RBM22 RND1 TADA1 RAD23A RAC2 UTRN SERAC1 PPP2R3C SCRN3 VPS52 RNF7 PSMB4 PTPN12 ZNF195 PIAS4 RNASEH1 SESN3 TPGS1 PTPN23 RUNX2 RDH11 SLC46A3 PSME1 RTN4RL1 STAMBP SCYL2 RBM18 SDAD1 SLC16A3 ZNF415 RPN2 VTI1A SARDH RALGAPB TASP1 STK26 TIMP2 RPS6 SCAMP1 SMARCA4 SETD7 SLC2A4RG SAMD4B STARD7 RNF138 RAPGEF2 PSMA1 RBCK1 SPINK2 RB1 SMIM3 SPAG9 TMEM168 SLC22A4
Column: BLOODA_ADV-2025-015894-mmc3.xlsx-Gene_Sets-Unnamed_127

Genes (662): PTPRO RMND5A RAP1GAP2 TFCP2L1 TIGD5 ST13 ST6GAL1 SEC22B STAT5A ZFP69B STK40 SFXN1 RBM39 ST3GAL1 RNF19B RCAN1 TFRC PPM1G TINF2 TMC4 PLP2 TUBE1 ULK2 POLD2 PRKRIP1 SLC9A9 RAD51B WDR18 POR SFT2D1 SPC25 SYS1 PCBP4 TAF5 ZBTB24 RSBN1 RAB19 RPL30 RPS9 RDX RIOK1 RBM28 RAB24 SURF4 WDR3 RNF19A SPACA6 TBXAS1 RIPOR2 WRNIP1 SON SERHL2 PLXDC2 RGS1 PPIA SC5D S1PR4 SH3GL1 TYRO3 TPRG1L SYNE1 RASA3 S1PR1 SNX9 ZNF580 RPA1 SNX19 RPUSD2 SLC35D4 RMDN3 SIGIRR PRKCD UBALD2 SLC45A4 THBS1 SLC25A36 POLR3K ZFC3H1 TAF8 SIDT2 SLC15A4 RFC1 RSAD1 PARS2 SEC11A SLC2A3 PLXNA3 RAPGEF1 SCARB2 PREP RILPL2 SMPD2 SLC29A3 RNF2 REM2 SLC19A1 PTPN23 PSPC1 RHOQ RGL1 ZC3HC1 SLC10A7 PKM SLC46A3 RORC SLC7A8 RFWD3 PPAT TMED2 PSMG3 SELPLG RAB14 SEC63 RPLP2 STAT6 RASGRP1 RUFY1 TEP1 SFMBT2 PPA1 TMEM263 QKI TCTA SLC39A11 STBD1 PTPRJ SAMSN1 PPP1CC VAV3 PSMC3 PTGIR QDPR ZNF85 RERE RAB31 RECQL5 PLXDC1 SPPL2A PSMD9 SAV1 SEC61A2 TANGO2 NUSAP1 RAN FYRD1 RPL31 PTGER4 PDCD4 SLC27A3 RNASEH2B TSNAX QTRT2 SLC35F5 POLR2J TBC1D20 SYT2 PSMB5 TAX1BP1 TMEM243 SLC23A1 SLC35A4 SRC RPS18 S100A11 SARAF PRC1 SNAPIN RNASE2 SELENOH REPIN1 SMKR1 PRDM10 TRIP13 SFXN4 TRIB2 RBM43 PTPN22 MYB PRDX1 PRELID3B PTDSS2 TXK SAMD9 YBEY SF3B1 SLC5A5 TNFAIP6 TRIP6 TLR7 SCP2 SF1 STX16 SLC35D1 SCG5 ZNF808 SLFN13 STAT2 RBBP7 SBK1 PMVK PLPP5 RPL37 PTPRC TNFRSF1A TMEM134 RNF34 ZNF208 SARDH SLC38A6 SLAMF1 TSPYL1 RPL3 SHISAL2A POLR1D RASGEF1A SLC22A23 PDZD11 SDHB ZNF768 UPK3B SLC25A33 REG4 ZNF557 RALB RNF111 SLC7A5 TNRC6B UBL7 PLOD3 RAB28 ZNF512B SERPINB6 SP4 RPL10 TMEM209 PSMB3 PREX1 PSMD2 TRAM1 SLC25A19 PRIM2 PPRC1 PYCR3 SEPHS2 TTC19 RPS6KA3 REL SPON1 SETD4 RTN1 WNT10A RPS3A RAD51 STX3 SEL1L QSER1 SF3B2 RSRC1 SLAMF7 SELENOP RNF144A RAB9A RSAD2 ZNF589 USP45 RNGTT RAPGEF6 RAB5A RDH5 RELL2 SLC7A7 SIAH1 RNF167 RAD51AP1 PSMD13 RRAGD S100A9 TBC1D8 RFC4 RPS5 SLC12A7 REEP4 RNF4 TENM1 PRKDC PLCG2 OAF STAU1 SNX18 ST3GAL4 RALGPS2 TMA7 RAB39B SLC25A14 SH3BGRL3 USP18 SAT1 SLC16A6 TIPARP POLE SOX12 RASGEF1B RAB7A SH3BP5L SERTAD2 PLEKHA3 STMN3 STIM2 SATB1 PTOV1 RALA SEC16A SUSD6 NEK2 RNF149 SNX16 TOP1MT RLF RNPEPL1 SLC5A10 WNT1 UBE3A REV3L PADI2 TRIAP1 PTS SCAMP3 ROMO1 SERINC5 SLC6A8 REX1BD RHOB SPATA6 RAB30 TDRD7 RHD RCHY1 RRP1B TMEM167A RPGR TGFB3 WNT7A SMYD3 RTF1 SRGAP1 NF2 PLAC8 PDS5B SMG6 RBM33 RRP36 SMC4 SLC1A5 PRKD3 SETX RGS12 RRAGC TRMT13 SPAG9 ZBTB22 SEC61G POLK SNAP29 PHB2 STAP1 RGS16 SNPH TMEM204 TMEM192 RPS7 S100P SLC44A1 PLK4 SIK1 CNOT12 RARG RPS15A PXK RNF13 SSBP2 TBC1D31 RAB11FIP1 SCYL3 ZBTB39 SCRN3 PTTG1 PMF1 TAP1 RECQL SLC41A1 PUS7L RC3H1 RRS1 PON2 RORA SPRED2 RC3H2 POLR2H POMGNT1 SIRPA TICAM1 SLC25A23 FASTKD4 VEGFA VAMP5 WWTR1 THNSL2 SRA1 RNPEP TUBG2 STK35 PKN3 SIN3B RPUSD4 TP53BP2 SLC4A10 SLC25A3 SNX11 WDR1 RRAS2 PRMT1 TBC1D1 SMNDC1 THRA PRKCB SLC35E2B PGAM1 RBM15B PRKCH TP53INP2 SPATA2 TCAF1 TGIF1 UNKL SECTM1 SERTAD3 RUNX2 STX2 TMC8 RBBP5 PHF6 SLC67A1 TBC1D15 RMND1 SLC47A1 P4HA1 PSMD12 RECK POU2F1 WASF2 RABEPK RAB4A UNC5CL RYR3 SNX29 PRMT7 SLC7A1 SLC39A14 ROPN1L RAD17 TBP SLC7A6 TPM3 PAICS ST3GAL5 SMARCAL1 SLC35G1 PSAT1 SAMD4B STOML1 PRPS2 SH3RF3 PRPF3 RPA2 SASH1 TGFBI SLC25A11 RWDD3 ZNF35 SDC4 SRXN1 RIPK4 RETREG1 SH2D1A SMU1 WDR83OS PRKAG1 SMOX TRAIP SOCS3 TBC1D25 PROCR RCC1L SH3BGRL STARD4 PTBP1 SRSF2 PSMB2 RP2 RPL39L SLCO3A1 SFT2D2 RCOR3 RAD51C TBX21 RNF38 POU6F1 TLR3 RBM34 PIK3R1 RAD9A RBM22 SLBP RPP38 PTK2B SFXN5 RPL38 RASGRP2 SLC25A37 PPP6C SMAGP STK11IP RPL28 SELENOS SNED1 S100A10 PTGES2 RUNDC3B RSL1D1 PRDX3 ST8SIA1 PARP1 PPP3CC RSPH3 PGRMC1 PNMA1 PPP2R1B SLC16A13 RTP4 SLC35H1 UST RBM7 TBKBP1 TMEM168 RPL19 SQOR PRDX4 TES TRIB1 RBM47 RNFT1 SERPINB1 RPS27L POLR2B TIMM17B ZBTB32 RBM38 SLC37A2 SNX13 RXRA RRAD NUP93 SEMA3G RIOX2 ROM1 SLC4A7 SPAG5 SMIM10L1 RFK ZNF410 RAP1B TRAPPC1 SEMA4F SIT1 TPM2 PSMB6 SENP7 RDH10 SLC14A1 THAP4 RSL24D1 PIDD1 SBF2 RPP14 PRSS23 SEC24A SEMA4C RPA3 RRP7A PSMA4 SLFN12 RANBP1 SEC11C RCBTB2 SSH2 SH3KBP1 RPS6KB1 PRIMPOL QRICH1 SMCHD1 PPP1R16B PWP1 ZMYM2 STX11 XKR8 SAMHD1 RNF138 SPNS1 SECISBP2L PRF1 RAD54L SERP1 RPL36 UBASH3A RER1 ZCCHC9 RPS6KA2 RASSF4 RBM27 ZNF335 RAB5B RALGAPB NUDT1 ZIK1 TOMM70 MSRB1 SERPINB8 RABIF RGS10 POLG2 PGLS ZNF33B RTN3 SNAPC5 SAYSD1 PTPN6 USP6NL RAB27A RNF130 REEP5 SLC20A2 ST6GALNAC3 SAP30 PTRH1 RASAL3 TMEM147 PPP4C TOP1 RBM4 SLC25A51 SEC14L1 PSMC3IP RFNG PSMG2 TAP2 SLC39A10 S100A6 VNN1 PDIA6 SH3BP5 PSMD3 TCF7L2
Column: BLOODA_ADV-2025-015894-mmc3.xlsx-Gene_Sets-Unnamed_128

Paper: PMC12305223 (part 20 of 27)
